Source: Rummagene, which extracts columns of genes from supplementary tables. Genes are given as human symbols even where the study used another organism, and not in the table's order.

Genes (288): BCKDK IRAG1 CCDC6 H4C1 ADD1 SACK1H CGN SYMPK LSP1 EGFR SNRNP70 DIDO1 OSBP KRT8 VCAN PALLD DBN1 COL4A1 NPM1 MYH11 TJP1 FARP1 SPTBN1 SRSF4 IRF2BP1 COPB2 RMDN3 COL4A2 LARP1 ZMYND8 COL18A1 PLEC HS1BP3 PDS5B LMO7 YTHDC1 MYBBP1A KANK2 MYLK CAVIN2 CTNND1 JPT1 DPYSL3 COL1A1 FNBP1L LMOD1 MAP7D1 POF1B SLC4A4 ARHGAP1 PBRM1 PDLIM7 XRCC1 HSF1 ITSN1 PPIG KRT20 BCAM GNG12 PRPSAP2 ACTA2 TRIM28 STIM1 KCNMA1 CCDC86 KRI1 EPS15L1 SMTN CYBRD1 EPS8L3 THRAP3 KCTD12 RRBP1 CAV2 FOXA1 AKAP1 CTNNA1 NDRG1 BCKDHA TMEM115 SEC62 BAG6 SYNPO SRSF7 COL3A1 FLNC FLNB SYNE1 HNRNPH1 USP7 IRF2BP2 BCLAF1 HDGF ADD3 SLC9A1 G3BP2 CDS1 TCOF1 ANK1 MAP4 NUCB1 TP53BP1 FGA ACLY UBR4 PRKAR1A MYEF2 CAVIN1 LRRFIP1 SEC16A CALD1 PARP4 USP24 NUCLEOLIN NEXN TPM1 EDC4 TOP2A PML TMPO GREM1 FLNA DNM2 SYNC EEF1D AKAP13 PDHA1 UBE2J1 TGFB1I1 LMNA EVL OCLN SEC61B YAP1 SORBS2 ILF3 TNXB SMARCC2 THOC2 NES MUC5AC TMEM87A TNS1 TLN1 BAG3 SYNPO2 RAB3GAP1 NEK9 RTN4 MYH10 SP110 CPSF1 ABLIM1 HSPB1 GBF1 DSG2 LEMD2 LSR PELP1 LSM14A GAL AKAP12 ZDHHC5 DSP C1orf116 CA9 MYO18A ABI1 SVIL HACD3 MAP1B CTTN AUP1 LPIN2 PNN MYO9B COL1A2 SRRM2 MISP MARCKS SRSF1 BACC1 TOMM70 NOP56 ELF1 CDK11B TTLL12 POGZ VSIG2 TRAFD1 TAGLN SLC12A7 UBAP2L CLDN18 IFI16 SRRM1 SRSF2 SYAP1 SNTB2 PGRMC2 NUMA1 PTPRC ABCF1 HSPB6 ITGA5 TNS3 SNTB1 AHNAK SON RPLP2 MECP2 ZC3HC1 NACA PEX14 RANBP2 RPS3 SEC31A S100A9 MYL6 SACK1E SQSTM1 HNRNPA3 PDLIM4 MPZL1 RAD23A RALY EIF2A RBM25 SMARCC1 ATL2 SRC TPPP RAD23B LRRFIP2 G3BP1 TRA2A FKBP15 EPPK1 VCL SYNM NKAP KTN1 HP1BP3 LIMA1 PPP1R12A CLINT1 WDR77 TRA2B EI24 GIGYF2 NIBAN1 OSBPL3 PXN H1-10 SPAG1 ITIH2 VIM HDAC1 TPD52 PLN CTNNB1 DES EIF3G CNOT12 PLEKHO2 ZYX ARID1A SRSF6 SSR1 CLIC6 DAG1 FXYD3 CETN2 TPI1 SORBS1 CD44 DNAJC5 PDPK1 HID1 AAK1 SSRP1 JPH2 EPRS1 MVP RSF1 BCL7C PSMD2 CDC42BPB
Column: 12967_2021_3004_MOESM4_ESM.xls-Sheet2-ProteinName
Caption: mass clusters assessed by Gaussian regression to determine the potential protein modifications. Among them, **4**  Additional file 4: Table S1. Additional table

Paper: PMC8351323
